Source: Rummagene, which extracts columns of genes from supplementary tables. Genes are given as human symbols even where the study used another organism, and not in the table's order.

Genes (6): AICDA CCL28 CCR10 FCGRT MADCAM1 PIGR
Column: 13567_2025_1648_MOESM9_ESM.docx-0-Gene

Paper: PMC12628562
